Paper: PMC5755500
Gene lists read by software from the paper's tables and supplementary files (Rummagene). Names were converted to human gene symbols, whatever the organism studied; row order is not kept.

Column: cells-06-00042.nxml--Sample_ID
Caption: Patients’ clinical data related to ACC samples included in this study are shown in **Table 1**  Clinical data of the six ACC patients analyzed in this studyC1C2C3C4C5C6
Genes (5): C6, C4A, C5, C3, C2
